Paper: PMC10869052
Source: Rummagene, which extracts columns of genes from supplementary tables. Genes are given as human symbols even where the study used another organism, and not in the table's order.

Column: medi-103-e36970.nxml-Table_3-Gene_symbol; medi-103-e36970.nxml-Table_4-Target
Genes (5): AKT1 CTNNB1 SRC STAT3 TP53

Column: medi-103-e36970-s001.txt--Target; medi-103-e36970-s003.xlsx-Sheet1-ZBP
Genes (814): ABAT ABCA1 ABCB1 ABCB5 ABCC1 ABCC2 ABCC9 ABCG2 ABCG5 ABCG8 ABI1 ABL1 ACAA2 ACACA ACACB ACHE ACKR3 ACLY ACMSD ACOX1 ACP1 ACP3 ACTB ADAM10 ADAM17 ADCY10 ADCY2 ADH1A ADH1B ADH1C ADH7 ADIPOR2 ADORA1 ADORA2A ADORA3 ADRA1A ADRA1B ADRA1D ADRA2A ADRA2B ADRA2C ADRB1 ADRB2 ADRB3 AGT AHR AHSA1 AKR1B1 AKR1B10 AKR1C1 AKR1C3 AKT1 ALB ALDH1A1 ALDH2 ALDH3A1 ALK ALOX12 ALOX15 ALOX5 ALOX5AP ALPI ALPL ALPP AMPD2 AMPD3 AMY1A AOC3 APOB APOD APP AR ARMCX3 ATF2 ATP12A ATP2C1 AURKA AVPR2 AZIN1 BACE1 BACE2 BAD BAK1 BATF3 BAX BAZ2A BAZ2B BCHE BCL2 BCL2L1 BDH2 BDKRB1 BDNF BIRC5 BMP2 BMPER BRD4 C2orf81 C5AR1 CA1 CA12 CA13 CA14 CA2 CA3 CA4 CA5A CA5B CA6 CA7 CA9 CACNA1C CACNA2D1 CALM2 CALM3 CALML3 CAPN1 CASP1 CASP2 CASP3 CASP6 CASP7 CASP8 CASP9 CASR CAT CAV1 CBR1 CBR3 CBR4 CCK CCL2 CCNA2 CCNB1 CCNB3 CCND1 CCNT1 CCR1 CD36 CD40 CD40LG CD80 CD81 CD86 CDC25A CDC25B CDC7 CDK1 CDK12 CDK2 CDK4 CDK8 CDKN1A CDKN2A CEBPA CEL CES1 CES2 CETP CFD CFLAR CHDH CHEK1 CHEK2 CHKB CHRM1 CHRM2 CHRM3 CHRM4 CHRM5 CHRNA2 CHRNA3 CHRNA7 CHUK CITED1 CLDN4 CLK1 CLK3 CMA1 CNR1 CNR2 COL1A1 COL3A1 COLQ COMT CPT1A CREB1 CRHR1 CRP CRYZ CSF1R CSNK2A1 CSNK2A2 CTNNB1 CTRB1 CTSB CTSD CTSG CTSH CTSK CTSL CTSS CXCL10 CXCL11 CXCL2 CXCL8 CXCR2 CXCR3 CYCS CYP11A1 CYP11B1 CYP11B2 CYP17A1 CYP19A1 CYP1A1 CYP1A2 CYP1B1 CYP20A1 CYP24A1 CYP26A1 CYP26B1 CYP26C1 CYP27A1 CYP27B1 CYP27C1 CYP2A13 CYP2A6 CYP2A7 CYP2B6 CYP2C18 CYP2C19 CYP2C8 CYP2C9 CYP2D6 CYP2E1 CYP2F1 CYP2J2 CYP2R1 CYP2S1 CYP2U1 CYP2W1 CYP39A1 CYP3A4 CYP3A43 CYP3A5 CYP3A7 CYP46A1 CYP4A11 CYP4A22 CYP4B1 CYP4F11 CYP4F12 CYP4F2 CYP4F22 CYP4F3 CYP4V2 CYP4X1 CYP4Z1 CYP51A1 CYP7A1 CYP7B1 CYP8B1 DAGLA DAO DCAF5 DECR1 DECR2 DHRS1 DHRS12 DHRS13 DHRS2 DHRS4 DHRS4L2 DHRS7B DHRS7C DHRSX DIO1 DNM1 DNMT3A DNPEP DPAGT1 DPEP1 DPP4 DRD1 DRD2 DRD3 DRD4 DUOX2 DUSP11 DYRK1A DYRK2 E2F1 E2F2 ECE1 EDN1 EDNRA EGF EGFR EGLN1 EHHADH EIF6 ELANE ELK1 ENOX2 ENPEP EP300 EPHB4 EPHX1 EPHX2 ERBB2 ERBB3 ERN1 ESR1 ESR2 ESRRA ESRRB ETFDH EZH2 F10 F2 F2R F2RL3 F3 F7 FAAH FABP1 FABP2 FABP3 FABP4 FABP5 FASLG FASN FCER2 FDFT1 FFAR1 FGF2 FGFR1 FLT3 FLT4 FNTA FOS FOSL1 FOSL2 FYN G6PD GABBR1 GABRA1 GABRA2 GABRA3 GABRA5 GABRA6 GABRB2 GABRB3 GABRG2 GAP43 GATM GCG GCGR GCLC GGT5 GJA1 GLI1 GLI2 GOT1 GOT2 GPBAR1 GPER1 GPLD1 GPR18 GPR55 GRIA2 GRIN2B GRM1 GRM2 GRM4 GRM5 GSK3A GSK3B GSR GSTA1 GSTA2 GSTM1 GSTM2 GSTP1 HAS2 HCRTR1 HCRTR2 HDAC1 HDAC3 HDAC6 HDAC8 HERC5 HES1 HIF1A HK2 HMGCR HMOX1 HNF1A HNF4A HNRNPA1 HPGD HPSE HRH1 HRH3 HRH4 HSD11B1 HSD11B1L HSD11B2 HSD17B1 HSD17B11 HSD17B13 HSD17B14 HSD17B2 HSD17B3 HSD17B8 HSD3B1 HSD3B2 HSDL2 HSF1 HSP90AA1 HSPA5 HSPB1 HTR1A HTR1B HTR2A HTR2B HTR2C HTR3A HTR6 HTR7 ICAM1 IDH1 IDO1 IFNB1 IFNG IGF1R IGF2 IGFBP3 IKBKB IKBKE IL10 IL10RB IL12B IL13 IL1A IL1B IL2 IL2RA IL4 IL5 IL6 IL6ST IMPA1 IMPDH1 IMPDH2 INS INSR INSRR IRAK4 IRF1 IRF3 ITGB2 ITK JAK1 JAK2 JAK3 JUN KAT2B KCNH2 KCNK2 KCNMA1 KDM2A KDM5C KDR KRT10 LACTBL1 LAP3 LCAT LDLR LGALS3 LGALS9 LIMK2 LIPE LPL LRRK2 LTA4H LTB4R LYZ LYZL6 MAOA MAOB MAP2 MAP2K1 MAPK1 MAPK10 MAPK14 MAPK3 MAPK4 MAPK6 MAPK8 MC4R MCL1 MDM2 MDM4 ME2 MERTK MET MGAM MGLL MIF MME MMP1 MMP10 MMP12 MMP13 MMP14 MMP2 MMP3 MMP7 MMP8 MMP9 MPO MT2A MTNR1A MTNR1B MTOR MTTP MUC1 MYB MYC NAAA NCF1 NCOA1 NCOA2 NFATC1 NFE2L2 NFKB1 NFKBIA NKX3-1 NLRP3 NOS1 NOS1AP NOS2 NOS3 NOSIP NOSTRIN NOTCH3 NOX1 NOX3 NOX4 NOX5 NPC1L1 NPEPPS NPY1R NPY5R NQO1 NQO2 NR1H2 NR1H3 NR1H4 NR1I2 NR1I3 NR3C1 NR3C2 NTRK1 NTRK2 NUF2 OAS1 ODC1 OLR1 OPRD1 OPRK1 OPRM1 OTC OXTR P2RX3 P2RX7 PABPC1 PAM PARK7 PARP1 PCNA PCOLCE PCYT1A PDE10A PDE2A PDE3A PDE3B PDE4B PDE4D PDE5A PDE7A PDX1 PECR PFKFB3 PGA5 PGGT1B PGR PHF8 PIDD1 PIK3CA PIK3CB PIK3CD PIK3CG PIM1 PIP4K2A PKIA PLA2G1B PLA2G2E PLA2G6 PLAT PLAU PLG PLK1 PMP2 POLA1 POLB POLD1 PON1 POR PPARA PPARD PPARG PPM1G PPP3CA PREP PRKAB2 PRKCA PRKCB PRKCD PRKCE PRKCG PRKCH PRKCQ PRKCZ PRKDC PRL PRSS1 PRSS3 PRSS50 PSMD3 PTAFR PTEN PTER PTGDR PTGDR2 PTGER1 PTGER2 PTGER3 PTGER4 PTGES PTGES3 PTGFR PTGIR PTGIS PTGS1 PTGS2 PTK2 PTPN1 PTPN11 PTPN2 PTPN6 PTPRF PTPRU PYGL PYGM PYY QPCT RAF1 RASA1 RASGRF1 RASGRP3 RASSF1 RB1 RBP2 RDH10 RDH11 RDH12 RDH13 RDH14 RDH16 RDH8 RELA REN RHO RHOB RORA RORB RORC RPS6KB1 RUNX1T1 RUNX2 RXRA RXRB RXRG SAE1 SCARB1 SCD SCN5A SCN9A SDR16C5 SELE SERPINA6 SERPIND1 SERPINE1 SH3RF1 SHBG SHH SIGMAR1 SIRT2 SLC17A5 SLC18A2 SLC18A3 SLC1A1 SLC22A2 SLC22A5 SLC22A6 SLC2A2 SLC2A4 SLC47A1 SLC47A2 SLC5A1 SLC6A2 SLC6A3 SLC6A4 SLC6A9 SLCO1B1 SLPI SMO SOAT1 SOAT2 SOD1 SOD3 SORD SP1 SPHK1 SPHK2 SPP1 SQLE SRC SRD5A1 SRD5A2 SREBF1 SREBF2 STAT1 STAT3 STS SULT1E1 SYK TAAR1 TACR1 TACR2 TACR3 TBXA2R TBXAS1 TDP1 TDRD7 TDRP TEP1 TERT TFPI2 TGFB1 TGFB2 TGFB3 TGFBR1 TGM1 TGM2 THBD THRB TIMP1 TKT TLR4 TLR8 TNF TNKS TNKS2 TNNC1 TNNI3 TNNT2 TOP1 TOP2A TOP2B TP53 TPI1 TPMT TRIM26 TRPA1 TRPC3 TRPM8 TRPV1 TRPV3 TRPV4 TSPO TTL TTR TXNRD1 TYMS TYR TYRO3 TYRP1 UCP2 UCP3 UGT1A1 UGT2B7 URAD UTS2R VCAM1 VCP VDR VEGFA WWP2 XDH XIAP XPO1

Column: medi-103-e36970-s003.xlsx-Sheet1-SCI
Genes (1522): AARS1 AARS2 ABCA1 ABCA3 ABCA4 ABCB1 ABCB7 ABCD1 ABT1 ACAN ACAP2 ACBD6 ACE ACHE ACKR1 ACOT7 ACP5 ACTA1 ACTA2 ACTB ACTC1 ACVR1 ACVRL1 ACY1 ADA ADA2 ADAM10 ADAM17 ADAMTS1 ADAR ADCY10 ADD3 ADGRG6 ADIPOQ ADORA1 ADORA2A ADORA3 ADPRS ADRB2 ADSL AFF2 AFG3L2 AFP AGER AGRN AGT AGTR1 AHI1 AIF1 AIFM1 AIM2 AIMP2 AIP AKAP5 AKR1A1 AKT1 AKT3 ALB ALDH18A1 ALDH1A2 ALDH1L1 ALDH5A1 ALDH9A1 ALK ALMS1 ALOX5 ALPP ALS2 ALX3 ALX4 AMPH ANG ANGPT1 ANGPT2 ANGPTL3 ANKRD6 ANXA5 AP1S2 AP4M1 APAF1 APC APEX1 APOA1 APOE APOH APP APRT APTX AQP1 AQP4 AR ARF4 ARFGEF2 ARG1 ARHGEF10 ARID1A ARID1B ARL13B ARSA ARSB ARSH ARTN ARX ASAH1 ASCC1 ASCL1 ASPA ASPN ATG5 ATL1 ATM ATN1 ATP1A1 ATP1A2 ATP1A3 ATP1B1 ATP2B3 ATP2B4 ATP6V1A ATP7A ATRX ATXN1 ATXN10 ATXN2 ATXN3 ATXN7 AUTS2 AZIN2 B2M B3GALNT2 B3GALT6 B9D1 BACE1 BAG3 BAX BAZ2B BCHE BCL2 BCL2L1 BCOR BCS1L BDNF BECN1 BEST4 BGLAP BHMT BICD2 BLOC1S1 BLTP1 BLVRB BMP1 BMP2 BMP4 BMP6 BMP7 BOLA3 BRAF BRCA1 BRCA2 BSCL2 BSG BTBD8 BTD BTK C19orf12 C1QA C1QB C1QC C1S C2CD3 C3 C4A C4B C9orf72 CACNA1A CACNA1B CACNA1G CACNA1S CACNA2D1 CALB1 CALB2 CALCA CAPN1 CAPN3 CASK CASP1 CASP3 CASP8 CASP9 CAT CAV1 CBLIF CBS CC2D2A CCDC88C CCL11 CCL16 CCL2 CCL3 CCL4 CCL5 CCM2 CCND1 CCR1 CCR2 CCR5 CCR6 CCT5 CD14 CD19 CD27 CD274 CD28 CD34 CD36 CD4 CD40 CD40LG CD44 CD46 CD55 CD59 CD79A CD80 CD86 CD8A CDC42 CDH1 CDH2 CDH5 CDK1 CDK2 CDK4 CDK5 CDK6 CDKL5 CDKN1A CDKN1B CDKN2A CDKN2B CDKN3 CELSR1 CELSR2 CELSR3 CEP126 CEP290 CERS1 CFAP276 CFAP410 CFAP43 CFB CFH CFHR1 CFHR3 CFI CFTR CGA CGB7 CHAT CHCHD10 CHD7 CHI3L1 CHMP2B CHRD CHRNE CHRNG CILP CLCN6 CLDN11 CLEC7A CLIP2 CLN8 CLU CNP CNR1 CNTF CNTN2 CNTNAP1 CNTNAP2 COA7 COASY COL10A1 COL11A1 COL11A2 COL12A1 COL1A1 COL1A2 COL2A1 COL3A1 COL4A1 COL5A1 COL5A2 COL6A2 COL6A3 COL7A1 COL9A1 COL9A2 COL9A3 COLQ COMP COMT COP1 COQ2 CORT COX10 COX15 COX5A COX8C CP CPLANE1 CPT2 CR1 CR2 CRABP1 CRABP2 CREB1 CREBBP CREG1 CRH CRLF1 CRP CRYAA CRYAB CS CSF1 CSF2 CSF3 CSMD2 CSPG4 CSPP1 CST3 CTBP1 CTDP1 CTH CTLA4 CTNNA3 CTNNB1 CTSA CTSD CX3CR1 CXCL1 CXCL10 CXCL12 CXCL13 CXCL8 CXCR2 CXCR3 CXCR4 CYBB CYCS CYFIP2 CYP1A2 CYP1B1 CYP26A1 CYP27A1 CYP7B1 CYREN DAG1 DAO DARS1 DARS2 DBH DBT DCAF8 DCC DCHS1 DCN DCPS DCTN1 DCTN2 DCX DDC DDOST DDR2 DDX20 DDX3X DDX41 DES DHCR24 DHCR7 DHFR DHRS3 DICER1 DKK1 DLC1 DLD DLL1 DMD DMPK DNA2 DNAJB2 DNAJC3 DNAJC6 DNM1 DNM1L DNM2 DNM3 DNMT1 DNMT3A DOCK7 DOK7 DPF2 DPH1 DPP6 DPYSL2 DPYSL5 DRAM2 DRAXIN DRD2 DRD3 DRGX DRP2 DSTYK DVL1 DYM DYNC1H1 DYSF E2F1 EARS2 ECE1 ECHS1 EDN1 EDN2 EDNRB EFNA3 EGF EGFR EGR1 EGR2 EHMT1 EIF2B3 EIF2B5 ELANE ELN ELOVL1 ELOVL4 ELP1 EMD EMX2 ENG ENO1 ENO2 ENPP1 EP300 EPAS1 EPHA4 EPHA8 EPHB2 EPO EPRS1 EPX ERAP1 ERBB2 ERBB3 ERBB4 ERCC1 ERCC2 ERCC4 ERCC5 ERCC6 ERCC8 ERMAP ESR1 EVX1 EXOSC3 EXOSC8 EXOSC9 EXT1 EXTL3 EZH2 EZR F10 F11 F13A1 F2 F3 F5 F7 F8 F9 FA2H FANCA FANCB FANCD2 FAS FASLG FAT4 FBLN5 FBN1 FBXO38 FCGR2A FCGR2B FCGR3B FGA FGD4 FGF1 FGF14 FGF2 FGF23 FGF8 FGFR1 FGFR2 FGFR3 FGGY FHL1 FIG4 FKBP1A FKRP FKTN FLI1 FLII FLNA FLNB FLT1 FLT3 FLVCR1 FMR1 FN1 FOLH1 FOLR1 FOS FOXG1 FOXO3 FOXP3 FOXRED1 FRZB FUS FXN FZD3 FZD9 G6PD GABBR1 GABRD GABRG2 GAD1 GAL GALC GALNS GAMT GAN GAP43 GAPDH GARS1 GATA1 GATA2 GATA4 GBA1 GBE1 GCDH GCH1 GDAP1 GDF11 GDF6 GDF7 GDNF GEMIN4 GFAP GFM1 GGT1 GH1 GHRL GIP GIPR GJA1 GJB1 GJB2 GJB6 GJC2 GLA GLB1 GLDC GLE1 GLI1 GLI2 GLI3 GLRA1 GLRB GLRX5 GLS GLUL GM2A GMPPB GNAO1 GNAQ GNAS GNB1 GNPTAB GNRH1 GON4L GP1BA GPC1 GPR101 GPR37L1 GPR61 GPT GRHL3 GRIA1 GRIA2 GRIA3 GRID2 GRIN1 GRIN2B GRM1 GRM5 GRN GRP GSK3B GSN GSR GSX1 GSX2 GTF2I GUSB H2AC18 H3-3A H3C1 HADHB HARS1 HAVCR1 HBB HCRT HDAC4 HDAC6 HDAC8 HDAC9 HECTD4 HECW2 HEPACAM HERC2 HES5 HES7 HEXA HEXB HFE HGF HIF1A HINT1 HLA-A HLA-B HLA-DPB1 HLA-DQA1 HLA-DQB1 HLA-DRB1 HMCN1 HMGCR HMOX1 HNF1A HNF1B HNF4A HNRNPA1 HNRNPA2B1 HNRNPR HOXA1 HOXB7 HOXB8 HOXC10 HOXD10 HOXD13 HP HPDL HPRT1 HRAS HSD11B1 HSP90AA1 HSPA4 HSPA5 HSPB1 HSPB2 HSPB3 HSPB8 HSPD1 HSPG2 HTR1A HTR2A HTRA1 HTT HUWE1 HYDIN IARS2 IBA57 ICAM1 ICOSLG IDH1 IDH2 IDS IDUA IFIH1 IFNA1 IFNB1 IFNG IFT140 IGF1 IGF1R IGF2 IGFBP3 IGHMBP2 IKBKG IKZF1 IL10 IL12A IL13 IL15 IL17A IL17F IL17RA IL18 IL1A IL1B IL1R1 IL1RN IL2 IL23R IL2RA IL2RB IL3 IL4 IL5 IL6 IL6ST IL7 IL7R INA INAVA INF2 INHA INPP5E INS IQSEC2 IRAK4 IRF5 IRF6 ISL1 ITFG1 ITGA2B ITGA4 ITGAL ITGAM ITGB1 ITGB2 ITGB3 ITGB4 ITM2B ITPR1 IVL JAG1 JAK2 JPH1 JTB JUN KCNA1 KCNA2 KCNAB2 KCNC3 KCND3 KCNJ10 KCNK18 KCNQ2 KCNT1 KCNT2 KDM1A KDR KDSR KIAA0586 KIAA0753 KIDINS220 KIF14 KIF1A KIF1B KIF21A KIF5A KIF7 KIFAP3 KIT KITLG KLK6 KLK8 KMT2A KMT2B KMT2D KNG1 KRAS KRIT1 KRT7 L1CAM LAMA2 LAMA3 LBR LBX1 LCN2 LDLR LEMD3 LEP LEPR LFNG LGALS1 LGALS3 LGI1 LHX3 LHX9 LIF LIG3 LIG4 LIMK1 LITAF LMNA LMNB1 LMNB2 LMOD3 LMX1A LMX1B LOX LPAR1 LRP2 LRP4 LRP5 LRP6 LRRK2 LRSAM1 LTA LTC4S LUC7L2 LYST LZTR1 MAB21L1 MAG MAOA MAOB MAP1B MAP2 MAP2K1 MAP3K5 MAPK1 MAPK10 MAPK14 MAPK3 MAPK8 MAPKAPK2 MAPT MARS1 MASP2 MATR3 MAX MB MBL2 MBP MCF2 MCOLN1 MDGA1 MDGA2 MDM2 MECOM MECP2 MEFV MEGF10 MEN1 MEOX1 MESP2 MET MFN2 MGME1 MGMT MIF MKS1 MLC1 MMACHC MME MMP1 MMP12 MMP13 MMP2 MMP3 MMP8 MMP9 MMUT MN1 MNX1 MOBP MOG MORC2 MPDZ MPO MPV17 MPZ MRAP MSH2 MSTN MSX2 MT-ATP6 MT-ATP8 MT-CO1 MT-CO3 MT-CYB MT-ND1 MT-ND2 MT-ND3 MT-ND4 MT-ND6 MT3 MTFMT MTHFD1 MTHFR MTM1 MTMR2 MTOR MTR MTRFR MTRR MUC1 MUSK MUTYH MVK MXRA8 MYC MYCN MYD88 MYH11 MYH14 MYH7 MYLK MYOC MYOD1 MYPN MYSM1 NAA50 NAGLU NAIP NALCN NAT2 NAV1 NAXE NBN NCAM1 NCDN NCF2 NDE1 NDRG1 NDUFA1 NDUFA11 NDUFA13 NDUFA6 NDUFAF1 NDUFAF2 NDUFAF3 NDUFAF4 NDUFAF5 NDUFB11 NDUFB3 NDUFB9 NDUFS1 NDUFS2 NDUFS3 NDUFS4 NDUFS6 NDUFS7 NDUFS8 NDUFV1 NDUFV2 NEFH NEFL NEFM NEK1 NENF NES NEU1 NF1 NF2 NFASC NFE2L2 NFIA NFKBIA NGF NGFR NGLY1 NINJ1 NIPBL NKX2-1 NKX2-2 NKX2-5 NKX2-8 NKX6-1 NKX6-2 NLRP1 NLRP3 NMNAT1 NMNAT2 NOD2 NOG NOS1 NOS2 NOS3 NOTCH1 NOTCH2 NOTCH3 NOX4 NPC1 NPC2 NPHP4 NPM1 NPPA NPPB NPY NRAS NRG1 NRXN1 NSD1 NSD2 NSL1 NT5E NTF3 NTF4 NTN1 NTRK1 NTRK2 NUBPL OCLN OFD1 OLIG1 OLIG2 OMG OPRM1 OPTN ORC1 PACC1 PADI2 PADI6 PAFAH1B1 PANK2 PAPPA PARD3 PARK7 PARP1 PAX1 PAX2 PAX3 PAX6 PAX7 PCCB PCMT1 PCNA PCSK1 PCSK9 PDCD1 PDCD10 PDE4A PDE4D PDGFA PDGFB PDGFD PDGFRA PDGFRB PDYN PEAR1 PECAM1 PES1 PEX10 PEX6 PF4 PFN1 PGR PHEX PHF6 PHGDH PHOX2B PIGA PIGQ PIK3C2A PIK3CA PIK3CG PINK1 PKD1 PKD2 PKLR PLA2G2A PLA2G4A PLA2G6 PLAT PLAU PLCB1 PLD3 PLEC PLEKHG5 PLG PLOD1 PLP1 PLPPR5 PMM2 PMP2 PMP22 PMPCA PMS2 PNKP PNPLA6 PNPO POLG POMC POMGNT1 POMGNT2 POMK POMT1 PON1 PON2 POU4F1 PPARA PPARG PPARGC1A PPP1R15B PPP2R2B PRDM10 PRDX1 PRF1 PRG4 PRICKLE1 PRICKLE2 PRKAR1A PRKCA PRKCG PRKCZ PRKG1 PRKN PRL PRNP PRODH PROM1 PROX1 PRPH PRPS1 PRRC2C PRTN3 PRX PSAP PSAT1 PSEN1 PSTPIP1 PTCH1 PTCH2 PTEN PTGDS PTGS1 PTGS2 PTH PTK7 PTPN11 PTPN22 PTPRC PTPRS PTPRZ1 PVALB PYGM RAB23 RAB7A RAB7B RAC1 RAD21 RAD51 RAF1 RAI1 RAPSN RARB RARS2 RASA1 RASA2 RB1 RBM8A RBP3 REEP1 REG4 RELA RELN REN RERE RET RETREG1 RGMA RGS5 RHO RHOA RICTOR RIMKLA RIPPLY2 RNASEH2A RNASEH2B RNASEH2C ROBO1 ROBO3 RPE65 RPGRIP1L RPL11 RPL34 RPS27A RRM2B RSPO1 RTEL1 RTN2 RTN4 RTN4IP1 RTN4R RUNX1 RUNX2 RUNX3 RXRG RYR1 S100A1 S100B SACS SALL1 SALL4 SAMHD1 SBF2 SCARB2 SCN10A SCN11A SCN1A SCN1B SCN2A SCN3A SCN4A SCN5A SCN8A SCN9A SCRIB SDHA SDHAF1 SDHAF2 SDHB SDHC SDHD SEC22B SELE SELENON SELL SELP SEMA3A SEMA4A SEMA6C SERF1A SERPINA1 SERPINA3 SERPINA7 SERPINC1 SERPINE1 SERPINE2 SERPINH1 SERPINI1 SETBP1 SETX SFTPC SGCE SH3TC2 SHH SHISA4 SHMT1 SIGMAR1 SIL1 SIRT1 SKI SLC12A2 SLC12A5 SLC12A6 SLC16A1 SLC17A5 SLC18A2 SLC18A3 SLC19A3 SLC1A1 SLC1A2 SLC1A3 SLC25A22 SLC25A33 SLC25A4 SLC25A46 SLC25A5 SLC25A6 SLC2A1 SLC4A1 SLC52A3 SLC5A7 SLC6A17 SLC6A3 SLC6A4 SLC6A5 SLC7A5 SLIT1 SLIT2 SLIT3 SMAD1 SMAD2 SMAD3 SMAD4 SMAD6 SMAD7 SMAD9 SMARCA2 SMARCA4 SMARCB1 SMARCC2 SMARCE1 SMC1A SMN1 SMN2 SMO SNAP25 SNCA SNRPB SNX14 SOD1 SOD2 SORT1 SOS1 SOST SOX10 SOX11 SOX2 SOX3 SOX4 SOX5 SOX9 SP1 SPART SPAST SPEN SPG11 SPG21 SPG7 SPON1 SPP1 SPTAN1 SPTBN2 SPTLC1 SPTLC2 SQSTM1 SRC SRSF2 SST SSU72 STAR STAT1 STAT3 STAT4 STAT5B STIL STMN1 STUB1 STX12 STXBP1 SUCLG1 SUFU SUMF1 SURF1 SYCP1 SYNE1 SYNGAP1 SYNJ1 SYNJ2 SYP SYT1 SZT2 TAC1 TACR1 TAL1 TARDBP TBC1D24 TBCE TBK1 TBP TBX1 TBX6 TBXT TCF20 TCN2 TCOF1 TCTN2 TDP1 TEK TERT TF TFG TFRC TGFB1 TGFB2 TGFB3 TGFBR1 TGFBR2 TGM6 TH THBD THBS2 THPO TIA1 TIMMDC1 TIMP1 TIMP2 TIPE2 TK2 TKT TLR1 TLR10 TLR2 TLR3 TLR4 TLR5 TLR6 TLR7 TLR8 TLR9 TMCO1 TMEM106B TMEM123 TMEM126B TMEM216 TMEM231 TMEM43 TMEM67 TMEM9 TMTC1 TNF TNFAIP3 TNFRSF11A TNFRSF11B TNFRSF13B TNFRSF1A TNFRSF1B TNFSF10 TNFSF11 TNFSF13B TNFSF4 TNNI3K TNNT2 TNR TOP2A TOR1A TOR1AIP1 TP53 TP63 TP73 TPI1 TPP1 TRAPPC12 TREM2 TREX1 TRIM2 TRIM33 TRIP4 TRMT1L TRPV1 TRPV4 TSC1 TSC2 TSEN2 TSEN34 TSEN54 TSPO TTC21B TTLL7 TTN TTPA TTR TUBA4A TUBB TUBB2B TUBB3 TUBB4A TULP3 TWNK TXN2 TXNIP TYMP TYMS TYR TYROBP U2AF1 UBA5 UBE2L3 UBQLN2 UCHL1 UCP2 UNC119 UNC80 UNCX USP33 UTS2 VANGL1 VANGL2 VAPB VCAM1 VCAN VCP VDAC1 VDR VEGFA VHL VIM VIP VPS13A VPS13D VRK1 VTN VWF WARS1 WASHC5 WDR45 WDR47 WFS1 WNK1 WNT1 WNT11 WNT3A WNT5A WNT7B WRN WT1 WWOX XBP1 XDH XIAP XRCC1 YARS1 ZFYVE26 ZIC1 ZIC2 ZIC3 ZMPSTE24 ZNF687

Column: medi-103-e36970-s003.xlsx-Sheet1-SCI_AND_ZBP
Genes (262): ABCA1 ABCB1 ACHE ACTB ADAM10 ADAM17 ADCY10 ADORA1 ADORA2A ADORA3 ADRB2 AGT AKT1 ALB ALK ALOX5 ALPP APP AR BACE1 BAX BAZ2B BCHE BCL2 BCL2L1 BDNF BMP2 CACNA2D1 CAPN1 CASP1 CASP3 CASP8 CASP9 CAT CAV1 CCL2 CCND1 CCR1 CD36 CD40 CD40LG CD80 CD86 CDK1 CDK2 CDK4 CDKN1A CDKN2A CNR1 COL1A1 COL3A1 COLQ COMT CREB1 CRP CTNNB1 CTSD CXCL10 CXCL8 CXCR2 CXCR3 CYCS CYP1A2 CYP1B1 CYP26A1 CYP27A1 CYP7B1 DAO DNM1 DNMT3A DRD2 DRD3 E2F1 ECE1 EDN1 EGF EGFR ELANE EP300 ERBB2 ERBB3 ESR1 EZH2 F10 F2 F3 F7 FASLG FGF1 FGF2 FGFR1 FLT3 FOS G6PD GABBR1 GABRG2 GAP43 GJA1 GLI1 GLI2 GRIA2 GRIN2B GRM1 GRM5 GSK3B GSR HDAC6 HDAC8 HIF1A HMGCR HMOX1 HNF1A HNF4A HNRNPA1 HSD11B1 HSP90AA1 HSPA5 HSPB1 HTR1A HTR2A ICAM1 IDH1 IFNB1 IFNG IGF1R IGF2 IGFBP3 IL10 IL13 IL1A IL1B IL2 IL2RA IL4 IL5 IL6 IL6ST INS IRAK4 ITGB2 JAK2 JUN KDR LDLR LGALS3 LRRK2 MAOA MAOB MAP2 MAP2K1 MAPK1 MAPK10 MAPK14 MAPK3 MAPK8 MDM2 MET MIF MME MMP1 MMP12 MMP13 MMP2 MMP3 MMP8 MMP9 MPO MTOR MUC1 MYC NFE2L2 NFKBIA NLRP3 NOS1 NOS2 NOS3 NOTCH3 NOX4 NTRK1 NTRK2 OPRM1 PARK7 PARP1 PCNA PDE4D PGR PIK3CA PIK3CG PLA2G6 PLAT PLAU PLG PMP2 PON1 PPARA PPARG PRKCA PRKCG PRKCZ PRL PTEN PTGS1 PTGS2 PTPN11 PYGM RAF1 RASA1 RB1 RELA REN RHO RUNX2 RXRG SCN5A SCN9A SELE SERPINE1 SHH SIGMAR1 SLC17A5 SLC18A2 SLC18A3 SLC1A1 SLC6A3 SLC6A4 SMO SOD1 SP1 SPP1 SRC STAT1 STAT3 TACR1 TDP1 TERT TGFB1 TGFB2 TGFB3 TGFBR1 THBD TIMP1 TKT TLR4 TLR8 TNF TNNT2 TOP2A TP53 TPI1 TRPV1 TRPV4 TSPO TTR TYMS TYR UCP2 VCAM1 VCP VDR VEGFA XDH XIAP
